Source: Rummagene, which extracts columns of genes from supplementary tables. Genes are given as human symbols even where the study used another organism, and not in the table's order.

Genes (6): ZBTB16, USP18, MX1, PLSCR1, IFI44L, DDX60
Column: nihpp-2025.09.30.25337006v1.nxml-Table_1-Genes

Genes (120): ATL2, MRPS31, ZFHX3, ESRRB, OSBPL2, CHFR, PPP1R3G, RPUSD2, PEX10, GABPB2, KCNT1, IFT25, BMPR2, NTRK1, SPMIP6, ST18, RBM24, CALCB, ZNF517, PHYHIP, LPAR2, TCF12, ARL15, NAXE, FLYWCH2, SEC63, SV2C, CSNK1A1, CD33, ETS1, RABGAP1L, SMIM24, AATF, CSPP1, PRKCZ, DNAJB6, CKM, MAPT, ADAMTSL3, SLC7A10, DSCAM, RXFP3, RBM6, GRM3, GNAT1, ACOXL, ZC3H18, RGS22, OSBPL3, ADAMTSL2, SQSTM1, DYNC1H1, GUCY1A1, KLC1, MOK, SLC44A5, ETNPPL, TP63, CCNG2, EEF1AKMT1, CREB3L1, SPAG16, IL32, KCNG4, CHRNA2, CNOT6L, THEMIS, EYA1, POLR2A, KIFC3, PTGFR, WBP1L, CPT1A, SRBD1, CTNNA2, TRHDE, GLCE, PRPF3, GRIK3, CCNT1, EPHB4, CBFB, RASGRP2, C4orf50, ROCK1, MAPKAPK2, FLT4, ABCB10, SCAND3, CNTROB, TMEM184B, CTTNBP2, TRIP10, ERI1, CEP85, XRN2, ARMC10, ANP32E, MORN1, PIK3CB, STX8, TCHHL1, SYNE4, CACNA1B, SUPT5H, CDHR2, SLC10A4, SCAMP5, RPS6KC1, USP8, PRRC2A, RPL8, SEMA4F, MED25, MYO5A, PRDM9, MEFV, ACACA, ATP8A2, IFIH1
Column: media-2.xlsx-Supplementary_Table_3-Unnamed_7

Genes (34): GOLGA8A, RNF214, LSM4, CA1, FTCDNL1, RALGAPB, ZNF195, TACC3, MAPT, FHL5, HDAC4, NLK, GALK2, INHBC, GYS1, SYT12, ITGB3BP, DPYSL3, RALYL, RREB1, N4BP2L1, CCNB2, NBN, ZNF512B, ZNF454, HOXD10, MYH9, SLC25A4, TMEM87B, PLA2R1, HPD, GRM7, PCBP3, LGMN
Column: media-2.xlsx-Supplementary_Table_4-Unnamed_1

Genes (314): CACNG8, TRIM27, BLTP3A, AXL, YWHAZ, FZD3, NRG1, RMI2, ME2, ARHGAP22, PAX1, PRKD2, NDEL1, NT5C2, MCAM, SLC2A13, MEIOC, CASR, NREP, AK2, STK10, SCUBE3, H1-2, TACC1, SHCBP1L, PEX10, CDK8, EXT2, APOL4, PDX1, LCE2C, BCAR1, SYNDIG1L, SH3GL3, VGF, CASZ1, VWA5B1, NF1, OSBPL3, CELSR3, RIN3, SLC35D1, MDM2, TAOK3, PTPRU, TMEM151B, CLEC9A, RAD21, SHCBP1, TDRKH, OPRK1, IVD, DRC4, ANKRD18B, DDAH2, RBFOX2, KLHL8, RBFOX1, EIF2S3B, LHFPL4, PHRF1, ALG14, SCGB3A1, INTS8, H2AC25, CDH2, SFRP5, SLC36A4, TRMT10C, SORCS3, INTS3, ONECUT1, ZNF331, KALRN, FAM168A, ZNF827, KCNJ9, OSM, HMGCLL1, TFB1M, MEIS3, RAPGEF2, SLC25A36, DDOST, ADCK5, SYT9, KIF21A, PRKCA, RPF1, PRKAR1A, HOXD11, PTPRN2, CAMK2B, NAV2, SYNGAP1, CLPB, RASSF5, ETV1, ZNF677, SLIT3, CACNA1C, S1PR3, SNAP91, CDKAL1, TSPAN17, CEP41, FAM162B, POLE4, PPFIBP2, CASP4, DPM3, DPYSL3, FARSA, CFAP73, TCF4, LARGE1, NOX4, MEF2A, KLHL12, MMP17, LIMA1, ZNF7, FBXO25, RPTOR, FEZF2, RTKN2, NBEA, ICAM5, PPIB, OVOL1, CLK2, LRP1B, NAV1, PAX6, PRR36, DHRS7B, SLC6A6, ETV6, PTK2, SLFN11, ZPR1, ADGRL3, HIVEP1, DLX4, KIAA1191, NCOR1, LRP2, HSPA5, PLCD1, TAFA5, SIM1, SEC14L1, HSPA1A, PLCB3, ENPP1, TRIM36, NAA25, NPR3, CCDC74B, TXNL4A, MEN1, CD82, C5orf15, RNF39, ALX4, DNAH14, ONECUT2, CTSV, PLEKHM3, RCBTB1, TBX1, CHAT, ZNF672, ACAP2, LPL, HRK, PLG, RTCB, HLA-C, RTN4, UNCX, ADAMTS15, LRIG1, SULT2A1, FMN2, ZFP14, AURKAIP1, EXT1, SEC22B, EFR3B, PGAP1, MYOD1, CDKN1C, COLGALT1, ALX1, IDUA, CNTN5, TPD52L1, HTRA3, ZFP37, VAX1, SELENOM, ODAD3, SLC22A23, YES1, NAA35, RSU1, PERP, KEAP1, EBF1, KIF1A, H2AX, CCDC33, UPK3B, GNB2, CCDC178, HMGN2, LETM1, NXF1, EVX2, LMX1A, IP6K1, RUNX1T1, TRPM6, AIP, STAU1, UBE2N, GPC5, FAM181B, SCN5A, MTERF2, RARG, IQSEC1, CTTN, RGS14, ASAP3, STOX2, TWF1, ASAP1, EFNA5, PARP8, EFNA2, RAB37, EYA2, SDHC, SHH, MARK1, EPB41, LMF1, FAM124A, C1QL2, ALKAL1, CHRNA3, PLGRKT, DRGX, PNRC2, PRKG1, ZNF121, TMED3, UTRN, UBE2Q2, PIP5K1B, LOC107986837, SLIT2, EYS, HNRNPA0, GRIN2C, BEAN1, SRRT, FAM168B, NAALADL2, CREBRF, CWH43, ADAMTS12, ADAM8, POLR2H, KLF5, KCNK17, ENTPD8, TM7SF3, TRIM9, TMUB1, RASGEF1C, SPATA2, CHRNB4, SDHAF3, KIAA0232, ANO5, FAM133B, EPB41L3, RFX6, GRAMD4, BIK, FADS6, PLK2, FOXQ1, ZSCAN25, SMG1, SACK1E, TEX30, DPF1, SLC28A3, COBL, PRPF3, AFG3L2, TFRC, L3MBTL4, PHAX, MAFB, SLC24A4, GMNN, TLE3, PPP6R1, TCEA1
Column: media-2.xlsx-Supplementary_Table_10-Unnamed_1

Genes (24): ZNF714, FAM171A2, PAEP, JAM3, ZSCAN18, GABRG3, MTARC2, PRRX1, FANCC, SLC29A2, SAMD11, ZNF471, FIGN, TLX2, ANXA4, SLC67A1, NXPH2, ILDR1, LMTK3, ARHGAP23, NSUN5, LDLRAP1, TUSC3, RTKN2
Column: media-2.xlsx-Supplementary_Table_10-Unnamed_7

Genes (349): RMI2, ZNF331, NF1, GRIA4, INTS8, VPS37D, DNAH10, POU3F1, ALG14, ZFP36, EFHD1, KREMEN2, DHRS7B, SLC35D1, AACS, ARPP21, TLE6, PRKAR1B, DNAJC5, PTPRN2, CDC50A, DYNLT1, CPAMD8, GRAMD4, FAM237A, SHH, PNPLA8, OPRK1, TLE3, SLC29A2, WNT2B, RFX6, PTK2, PYCR1, CARMIL2, AFG3L2, PHF21B, TRIM36, VPS37B, IGF2BP2, CDK12, INPP4B, SMG1, TTC21B, DPF1, FAM162B, CLK2, SIPA1L2, BCAR1, CYTH1, FGF8, EXT1, MC5R, NAA35, PRKD2, PERP, LRIG1, NCOR1, PEX10, ZNF677, PNRC2, FBRSL1, FMN2, EPB41L3, HPSE, YWHAZ, HSPA1A, CTIF, NPC1, ZNF7, RIPOR1, POLE4, ATP8B2, NSMF, CERS4, ASAP1, SRRM3, ACVR1B, KCNMA1, ZNF672, MAPK3, SPATA31C2, PAIP2, METTL9, ATF1, SAMD11, CAMK2B, NXF1, ONECUT2, SLC22A23, CCDC33, ZNF827, BPTF, RBM20, CHST10, TRIM67, HMGCLL1, ZNF703, ALOX5, H1-2, ALX4, LOC107986837, CYB5R2, ACP6, CNR1, TRPM6, CACNG8, NPR3, HAP1, PIANP, KIAA0232, SFMBT2, TRIM9, RCBTB1, LMF1, LRRC75A, GPR157, GPR37, HPCA, PLCD1, TNFAIP8, SLIT3, BAIAP3, TSEN15, RPTOR, INTS3, DLX3, FAM167A, DDOST, TWF1, BLOC1S2, PBX4, SLC6A6, MAT2B, EIF2S3B, LRRFIP1, MAFA, IQSEC1, EBF4, APOL4, KCNJ9, AK2, SLFN11, PIK3CD, ETV6, MEIS3, KIF21A, IVD, FARSA, RELL1, TTLL2, DISP1, S1PR5, FBLIM1, GANAB, DDX1, YES1, HIVEP1, DUOXA2, HIC1, RIN3, ABCC3, LMTK3, RPS6KA2, LHX9, CHRNA3, TAOK3, ZKSCAN7, SHCBP1L, OSBPL3, PSMB6, SIN3A, OXGR1, LDLRAP1, PNMT, ZNF467, IGDCC3, TEX30, ABR, TBX1, ENTPD8, NREP, CIDEA, ASB1, RASAL2, PAX2, RPF1, CDH2, SLC46A2, FLII, BEAN1, MTR, STX1B, ELFN1, C19orf25, FADS6, PLEKHM3, ZDHHC1, MT1H, PPP3CC, S1PR3, NRP2, TAFA5, CREBRF, CYB5B, STAU1, UTRN, CDC16, PAX1, PCNX2, FGFRL1, RNF39, GMNN, CCND1, CLPB, RTKN2, CPXM1, CRABP2, RARG, SEC14L1, SH3PXD2B, ZFYVE9, FANCC, HLA-C, ANKRD18B, CELSR3, PTPRJ, RAD21, PANX2, SLIT2, FAM133B, IP6K1, ITGA7, ADAM22, BAIAP2L1, MARK1, ERBB3, FAM124A, GLP1R, SLC5A7, ALAS1, HNRNPA0, PAPLN, MYOD1, CHAT, ANXA4, STOX2, ITPR2, GRIN2C, OSM, TPM1, UBE2Q2, HSPG2, COPS4, KLHL8, CSK, SULT2A1, PLAC9, PRKCA, SLC24A4, ASCL2, RPS6KA4, SMTNL2, ZNF180, TMEM151B, ZFP37, LIMA1, OVOL1, LARGE1, CASR, PRSS12, SORCS3, SFRP1, OSGIN1, SLC38A3, B3GAT3, TMEM170B, TNRC6B, SRCIN1, HMGN2, RSU1, ZNF501, SH3GL3, RAB34, AXL, KCNJ4, STX1A, ELFN2, PTPRU, STK10, C5orf15, KCNN3, TTLL8, CELF5, LRP2, DRC4, IGSF8, VSNL1, NDEL1, PARP8, VWA5B1, ENGASE, RAPGEF2, DRGX, SLC15A4, ILDR1, TRIM41, PHRF1, FAM131B, PRKCZ, MCAM, ADCK5, NOTO, NACC2, KEAP1, PPFIA4, STAP2, ASAP3, ADRA2C, PLCB3, ARID5A, ANO5, ARF1, COBL, H2AC25, PIP5K1B, ZSCAN25, NUAK1, LETM1, FAH, SPATS2, NAV2, ZFAND2B, CACNA1C, RBFOX2, FAM171A2, TRIB1, ELMO1, TRMT10C, PHOX2A, CD82, CXCL3, BRD2, CACNA1A, SPSB1, DACH1, PGAP1, HRK, H2AX
Column: media-2.xlsx-Supplementary_Table_10-Unnamed_13

Paper: PMC12622076
